Paper: PMC8616896 (part 1 of 2)
Source: Rummagene, which extracts columns of genes from supplementary tables. Genes are given as human symbols even where the study used another organism, and not in the table's order.

Column: 41598_2021_2343_MOESM6_ESM.xlsx-Overlapped_Genes-Gene_ID
Caption: of overlapping significant genes, GO-BP terms, and enriched pathways is found in Supplemental file **6**  Supplementary Information 6
Genes (457): A2M, ABCF1, ABR, ABTB1, ACSL5, ACTA1, ACTC1, ACTN2, ACTN3, ADAR, ADGRF5, AFF1, AGER, AGR2, AHNAK, AKAP11, ALDH3A2, ALDOA, ANKRD11, ANKRD44, ANXA1, ANXA11, AOX1, AQP1, ARHGAP4, ARHGDIB, ARID1B, ARL5A, ARPC1B, ATP1A2, ATP2A1, ATP2B1, B2M, B3GALT5, BAZ2A, BHLHA15, BIRC3, BPIFA1, BPIFB1, BPIFB2, C1QA, C1QB, C1QC, C1R, C1S, C2, C3, C7, CA3, CALR, CAMK2D, CAPNS1, CASC3, CASP4, CASP7, CASQ1, CCAR2, CCDC69, CCL19, CCL2, CCL21, CCN1, CCNI, CCT4, CCT5, CCT6A, CCT8, CD14, CD274, CD53, CD68, CD74, CD83, CD84, CDC37, CDC42SE1, CEBPD, CENPF, CFB, CFD, CHD3, CHI3L1, CIRBP, CKAP4, CKM, CLEC4F, CMTR1, CMYA5, CNTRL, COL12A1, COL1A1, COL3A1, COL4A1, COL6A1, CPSF6, CPT1A, CRELD2, CSF1R, CSN3, CSTB, CTSD, CTSH, CXCL10, CXCL8, CYFIP1, CYP2B6, CYP4B1, DBNL, DDOST, DDX17, DDX39B, DES, DHX58, DHX9, DMBT1, DNM2, DOCK8, DPP8, DTX3L, DTX4, DYRK1A, EDEM1, EEF1A1, EEF1A2, EHD2, EIF2AK2, EIF4A1, EIF5A, ELL2, EPS15, EPSTI1, ETS1, FAM111B, FAM168A, FCMR, FHL1, FKBP4, FLNA, FLNC, FNBP4, FRYL, FSCN1, FTH1, FZD4, GABARAPL2, GAPDH, GAPVD1, GBP4, GDA, GIMAP8, GNAS, GPCPD1, GPX1, GSPT1, GSTM1, GUCY1A1, H3-3A, HERC6, HMGB2, HNRNPA1, HNRNPA2B1, HNRNPA3, HNRNPAB, HNRNPU, HP, HSBP1, HSD17B13, HSP90AA1, HSP90AB1, HSP90B1, HSPA1A, HSPA4, HSPA5, HSPA6, HSPD1, HUWE1, ICAM1, IFI27, IFI44, IFI44L, IFI6, IFIH1, IFIT2, IFIT5, IFITM1, IFITM2, IFITM3, IFNGR1, IGFBP3, IGLL1, IL1RN, IL7R, ILF2, IRF4, IRF7, ISG15, ITPKB, ITPR3, ITSN2, JAK1, JCHAIN, JMJD1C, JUN, KDM2A, KDR, KLF3, KLHL24, KLHL41, KMT2B, KMT2D, KRT4, KRT6A, KRT7, LCP1, LCP2, LDHA, LGALS3BP, LGALS9, LIFR, LIPF, LMO2, LNPEP, LPO, LPP, LRRC8B, LTF, LY75, LYVE1, MAN2A1, MANF, MAPRE2, MARCHF6, MARCO, MARF1, MB, MPEG1, MT-ATP6, MT-ATP8, MT-CO1, MT-CO2, MT-CO3, MT-CYB, MT-ND1, MT-ND2, MT-ND3, MT-ND4, MT-ND4L, MT-ND5, MT-ND6, MTAP, MTDH, MUC19, MX1, MX2, MYBBP1A, MYBPC1, MYH6, MYH7, MYL1, MYL11, MYL12A, MYL2, MYL3, MYOM1, MYOM3, MYOT, MYOZ3, MZB1, NDC1, NEB, NECAP2, NLRC5, NOTCH1, NRAP, NUFIP2, NUPR1, OGN, OSBPL8, OTUD4, PABPC1, PACSIN2, PAIP2, PARP12, PARP14, PARP9, PCDH17, PDE4DIP, PDIA3, PDIA4, PDIA6, PDK4, PICALM, PIGR, PIK3CA, PITPNB, PLAC8, PLEK, PLN, PLTP, PLXND1, PML, PPA1, PPP1CB, PPP1R12A, PRDX1, PRKX, PRRC2A, PRRC2B, PSD4, PSMA2, PSMB10, PSMB8, PSME1, PSME2, PTBP3, PTGES3, PTP4A2, PTPRC, PTPRJ, PYGM, RABEP1, RAPGEF5, RASGRP2, RASGRP3, RC3H2, REEP3, RERE, RFC1, RGS13, RGS5, RIGI, RNASE6, ROCK2, RPA1, RPL11, RPL12, RPL15, RPL18, RPL21, RPL23A, RPL26, RPL34, RPL35A, RPL7, RPL9, RPS23, RPS24, RPS26, RPS27A, RPS3A, RPS4X, RPS6, RPS7, RPSA, RYR1, S100A8, S100A9, S100G, SAT1, SCD, SDC1, SDC3, SDS, SEC61A1, SEC61G, SELENOP, SEPTIN7, SERF2, SERPINH1, SF3B1, SF3B3, SFTPA1, SFTPB, SFTPC, SFTPD, SIGLEC5, SIPA1, SLC25A6, SLC38A1, SLC39A8, SLK, SLN, SMC5, SMCHD1, SNX2, SOCS3, SOD2, SORL1, SPARC, SPTBN1, STAB2, STAT1, STIP1, STK26, STMN1, STX7, SUPT5H, SYNM, TAP1, TARS1, TCAF1, TCP1, TENT5C, TGFBR2, TGFBR3, TIFA, TIMP1, TIMP3, TLN1, TMBIM6, TMEM123, TMEM245, TMT1A, TNC, TNNC1, TNNC2, TNNT3, TNS1, TNS3, TOP2A, TP53INP1, TPD52, TPM2, TPT1, TSC22D3, TTN, TTYH3, TUBA1B, TUBB, TXNDC5, TXNIP, TXNRD1, UBA7, UPF1, VCP, VDAC1, VDAC2, VIRMA, WARS1, WDFY4, XBP1, XDH, XIRP2, YWHAZ, ZAP70, ZBP1, ZBTB16, ZC3H11A, ZC3H14, ZG16B, ZKSCAN8, ZMAT2, ZMIZ2, ZNF207, ZNF638, ZNFX1, ZSWIM8

Column: 41598_2021_2343_MOESM4_ESM.xlsx-BRD-PLDA
Caption: five etiological test groups, 357 of which were uniquely identified after overlapping (Supplemental file **4**)  Supplementary Information 4
Genes (1838): A2M, A2ML1, ABCA1, ABCA3, ABCF1, ABHD2, ABLIM3, ABR, ABTB1, ACAP1, ACE, ACO1, ACP2, ACP5, ACSL4, ACSL5, ACTA1, ACTA2, ACTB, ACTC1, ACTG1, ACTN1, ACTN2, ACTN4, ACTR2, ACTR3, ACVRL1, ADA, ADAM10, ADAM19, ADAMTS1, ADAR, ADCY7, ADD3, ADGRE5, ADGRF5, ADGRG6, ADM, AEBP1, AFF1, AGER, AGR2, AGRN, AHCTF1, AHCY, AHNAK, AIF1, AKAP11, AKAP12, AKAP13, AKAP9, AKNA, AKT1, ALAS1, ALDH1A1, ALDH2, ALDOA, ALOX15, AMFR, AMOTL2, ANG, ANKFY1, ANKRD11, ANKRD12, ANKRD13A, ANKRD44, ANKS1A, ANOS1, ANP32A, ANP32B, ANP32E, ANPEP, ANXA1, ANXA11, ANXA2, ANXA3, ANXA5, ANXA6, ANXA8L1, AOC1, AOC3, AOX1, AP1B1, AP1G1, AP2B1, AP2M1, APCDD1, APLNR, APLP2, APOD, APOE, APP, AQP1, AQP5, ARAP1, ARCN1, ARF1, ARF4, ARF6, ARFGEF1, ARHGAP11A, ARHGAP15, ARHGAP29, ARHGAP30, ARHGAP45, ARHGAP5, ARHGDIA, ARHGDIB, ARHGEF1, ARHGEF2, ARHGEF6, ARHGEF7, ARID1A, ARID1B, ARID4A, ARID4B, ARL5A, ARL6IP1, ARMCX3, ARPC1B, ARPC2, ARPC3, ARPC4, ARRB1, ARRDC3, ASAH1, ASH1L, ASRGL1, ASXL1, ATF4, ATF7IP, ATL3, ATP11B, ATP13A3, ATP1A1, ATP1B3, ATP2A1, ATP2A3, ATP2B1, ATP2C1, ATP5F1A, ATP5F1B, ATP5MC2, ATP5MC3, ATP5MG, ATP6AP1, ATP6V0C, ATP6V0D1, ATP8B2, ATRX, ATXN2L, ATXN7, AXL, B2M, B3GALT5, BAG3, BANF1, BANK1, BASP1, BAZ1A, BAZ1B, BAZ2A, BBX, BCAM, BCAP31, BCL11B, BCL6, BCLAF1, BGN, BHLHA15, BIN2, BIRC3, BIRC6, BLNK, BLTP3A, BMP3, BMPR2, BPIFA1, BPIFB1, BPIFB2, BRD2, BSG, BTAF1, BTF3, BTG1, BTG2, BTLA, BZW1, C1QA, C1QB, C1QC, C1QTNF3, C1QTNF6, C1R, C1S, C2CD5, C3, C3AR1, C4BPA, C5, C7, CA3, CADM1, CALCRL, CALD1, CALM1, CALM2, CALM3, CALR, CALU, CAMSAP2, CAND1, CANX, CAP1, CAPN2, CAPNS1, CAPRIN1, CAPZA1, CARD11, CASP4, CASP7, CASQ1, CAST, CAT, CAV1, CAVIN1, CAVIN2, CBL, CBX3, CBX5, CC2D1B, CCDC50, CCDC80, CCL19, CCL2, CCL21, CCL5, CCN1, CCN2, CCND3, CCNG1, CCNI, CCNL1, CCNL2, CCNT1, CCR7, CCT2, CCT3, CCT4, CCT5, CCT6A, CCT7, CCT8, CD14, CD151, CD163, CD164, CD19, CD2, CD22, CD247, CD27, CD302, CD34, CD36, CD37, CD38, CD3D, CD3E, CD4, CD44, CD46, CD47, CD48, CD5, CD52, CD53, CD59, CD5L, CD63, CD68, CD74, CD79A, CD79B, CD81, CD82, CD84, CD9, CD93, CD99, CDC42, CDC42BPB, CDC42BPG, CDC42SE1, CDCA7, CDH1, CDH11, CDH5, CDK6, CDKN1A, CDV3, CEACAM1, CEBPD, CEMIP, CEMIP2, CENPF, CERS2, CES1, CFB, CFD, CFL1, CFP, CGGBP1, CGNL1, CHD1, CHD3, CHD4, CHI3L1, CIRBP, CKAP4, CKAP5, CKM, CLDN1, CLDN18, CLDN5, CLEC14A, CLEC1A, CLEC3B, CLEC4F, CLIC1, CLIC5, CLK1, CLSTN1, CLTC, CLU, CMTM3, CMTM6, CMTR1, CMYA5, CNBP, CNN2, CNN3, CNOT1, CNOT12, CNOT6L, CNP, CNTRL, COL12A1, COL15A1, COL1A1, COL3A1, COL4A1, COL4A2, COL5A1, COL5A2, COL6A1, COL6A2, COL6A3, COL6A5, COLGALT1, COPA, COPB2, COPG1, CORO1A, CORO1B, COTL1, COX4I1, COX6A1, COX6B1, COXFA4, CP, CPD, CPM, CPSF6, CPT1A, CR2, CREG1, CRIM1, CRIP2, CRISPLD2, CRK, CRYAB, CSE1L, CSF1R, CSF2RB, CSK, CSN3, CSNK1A1, CSRP1, CST3, CSTB, CTBP1, CTCF, CTDSP2, CTNNA1, CTNNB1, CTNND1, CTSA, CTSB, CTSC, CTSD, CTSH, CTSS, CTSZ, CUL7, CUX1, CXCL10, CXCL12, CXCL13, CXCL14, CXCL17, CXCL5, CXCL8, CXCR4, CYB5A, CYB5B, CYB5R3, CYBA, CYBB, CYFIP1, CYFIP2, CYLD, CYP1A1, CYP27A1, CYP2B6, CYP4B1, CYRIB, CYSTM1, CYTIP, CYYR1, DAG1, DAP, DAXX, DBI, DBNL, DCAF1, DCAF10, DCAF8, DCN, DCTN2, DDB1, DDOST, DDX17, DDX21, DDX39A, DDX39B, DDX3X, DDX5, DDX6, DEK, DENND1C, DENND2D, DENND3, DES, DGKA, DGKZ, DHRS3, DHX15, DHX36, DHX58, DHX9, DIP2B, DIS3L, DLC1, DMBT1, DNAJB1, DNAJC3, DNASE1L3, DNMT1, DOCK10, DOCK2, DOCK8, DOCK9, DPP4, DPP8, DPT, DPYSL2, DSP, DST, DSTN, DTX1, DTX3L, DTX4, DUSP1, DYNC1H1, DYRK2, ECE1, ECPAS, EDEM1, EDEM3, EDN1, EEF1A1, EEF1A2, EEF1D, EEF1G, EEF2, EEIG1, EFEMP1, EFHD2, EFNB2, EGFL7, EHBP1L1, EHD2, EHD3, EHF, EIF1, EIF2AK2, EIF3A, EIF3B, EIF3CL, EIF3D, EIF3E, EIF3G, EIF3H, EIF4A1, EIF4A2, EIF4B, EIF4G1, EIF4G2, EIF5, EIF5A, ELF1, ELL2, ELMO2, ELN, EMCN, EMILIN1, EMP1, ENG, ENO1, ENPP2, ENPP5, EP300, EPAS1, EPB41, EPB41L1, EPB41L2, EPCAM, EPDR1, EPHX1, EPM2AIP1, EPS15, EPSTI1, ERAP2, ERBB2, ERBB3, ERBIN, ERGIC3, ERH, ERP29, ETNK1, ETS1, ETS2, EVPL, EWSR1, EYA3, EZR, F3, FABP5, FAM107A, FAM107B, FAM111B, FAM120A, FAM162B, FAM168A, FAM168B, FAM171A1, FAM53B, FAM76B, FARP1, FASN, FAT1, FAU, FBN1, FCAMR, FCER1G, FCER2, FCGBP, FCGR3A, FCGRT, FCMR, FCN1, FERMT2, FERMT3, FGB, FHL1, FKBP10, FKBP1A, FKBP4, FLNA, FLNB, FLNC, FMNL1, FMOD, FN1, FNBP1, FNBP4, FNDC3B, FOLR2, FOS, FRMD4B, FRYL, FSTL1, FTH1, FTL, FUS, FYB1, FYCO1, FZD4, G3BP1, G3BP2, GABARAP, GABARAPL1, GABARAPL2, GAPDH, GAPT, GAPVD1, GAS6, GBP4, GDA, GDI1, GDI2, GFPT1, GGA2, GIMAP4, GIMAP6, GIMAP7, GIMAP8, GJA1, GJA5, GLG1, GLUD1, GLUL, GMFG, GNA13, GNAI2, GNAS, GNB1, GNB2, GNE, GNS, GOLGA4, GOLGB1, GOLM1, GPCPD1, GPI, GPR174, GPRC5A, GPX1, GRAMD1A, GRAMD2A, GRAP, GRB2, GREM1, GRINA, GRK2, GRK3, GRN, GSN, GSPT1, GSTA2, GSTM1, GSTM2, GSTP1, GSTT2, GTF2I, GUCY1A1, GYPC, H1-10, H2AZ1, H2AZ2, H2BC21, H3-3A, H3-3B, HAUS6, HCFC1, HCK, HDAC7, HDLBP, HECA, HECTD1, HEG1, HELZ, HERC2, HERC6, HERPUD1, HIF1A, HIP1, HIVEP2, HLTF, HMCN1, HMGA1, HMGB1, HMGB2, HMGN1, HMGN2, HNRNPA1, HNRNPA2B1, HNRNPA3, HNRNPAB, HNRNPC, HNRNPD, HNRNPDL, HNRNPF, HNRNPH1, HNRNPH3, HNRNPK, HNRNPM, HNRNPU, HNRNPUL1, HNRNPUL2, HOOK3, HOPX, HP, HPGD, HPRT1, HS6ST1, HSD17B13, HSP90AA1, HSP90AB1, HSP90B1, HSPA1A, HSPA4, HSPA5, HSPA6, HSPA8, HSPB1, HSPB8, HSPD1, HSPE1, HSPG2, HSPH1, HUWE1, HVCN1, HYOU1, ICAM1, ID1, IDH1, IDH2, IER2, IFI16, IFI27, IFI30, IFI44, IFI44L, IFI6, IFIT2, IFIT5, IFITM1, IFITM2, IFITM3, IFNGR1, IGF2, IGF2R, IGFBP3, IGFBP4, IGFBP5, IGFBP7, IGLL1, IKZF1, IKZF2, IKZF3, IL10RA, IL13RA1, IL16, IL1B, IL1R1, IL1RN, IL27RA, IL2RG, IL7R, ILF2, INF2, INPP5B, INPP5D, IPCEF1, IPO7, IQGAP1, IRAG2, IREB2, IRF1, IRF2BP2, IRF4, IRF7, IRF8, ISG15, ITGA3, ITGA5, ITGAL, ITGAV, ITGB1, ITGB2, ITGB7, ITK, ITM2B, ITM2C, ITPKB, ITPR3, ITSN2, JAK1, JCHAIN, JMJD1C, JUNB, JUND, JUP, KANK3, KARS1, KAT6A, KCNA3, KCTD12, KCTD20, KDELR2, KDM2A, KDM5C, KDR, KHSRP, KIAA0040, KIF11, KIF15, KIF1B, KIF1C, KIF21B, KIF5B, KLF3, KLF5, KLF6, KLHL24, KLHL41, KLHL6, KPNA2, KPNB1, KRAS, KREMEN1, KRT13, KRT14, KRT15, KRT17, KRT4, KRT5, KRT6A, KRT7, KRT78, KRT8, KTN1, LAMA4, LAMA5, LAMB1, LAMC1, LAMP1, LAMP2, LAMP3, LAP3, LAPTM4A, LAPTM5, LARP1, LASP1, LAT2, LBH, LCK, LCOR, LCP1, LCP2, LDHA, LDHB, LEF1, LENG8, LEPROT, LEPROTL1, LGALS1, LGALS3, LGALS3BP, LGALS9, LGMN, LIFR, LIMCH1, LIMD2, LIPA, LIPF, LMAN2, LMNA, LMNB1, LMO2, LNPEP, LPGAT1, LPIN2, LPO, LPP, LRCH4, LRP1, LRP10, LRP2, LSP1, LTA4H, LTB, LTBP2, LTBR, LTF, LUM, LY6E, LY75, LYN, LYVE1, LYZ, MAFB, MAL2, MALT1, MAN1A1, MAN1B1, MAN2A1, MAN2B1, MANF, MAP1B, MAP3K1, MAP4, MAP4K1, MAP7D1, MAPRE1, MAPRE2, MARCKSL1, MARCO, MARF1, MARVELD1, MATR3, MB, MBD2, MBNL1, MCC, MCL1, MCM2, MCM3, MCM3AP, MCM4, MCM5, MCM6, MCM7, MDM2, MDM4, MDN1, MED1, MEF2C, METAP2, MFAP4, MFGE8, MGAT4A, MGP, MGST1, MIA3, MICAL1, MIMS2, MKLN1, MKNK2, MLXIP, MMP19, MMP2, MOB1A, MOB3A, MORF4L1, MORF4L2, MPEG1, MPRIP, MRC1, MRFAP1L1, MSLN, MSMB, MSN, MSR1, MT-ATP6, MT-ATP8, MT-CO1, MT-CO2, MT-CO3, MT-CYB, MT-ND1, MT-ND2, MT-ND3, MT-ND4, MT-ND4L, MT-ND5, MT-ND6, MTA2, MTCH1, MTDH, MUC1, MUC19, MVP, MX1, MX2, MXRA5, MXRA7, MYADM, MYBL2, MYBPC1, MYH11, MYH14, MYH6, MYH7, MYH9, MYL1, MYL11, MYL12A, MYL2, MYL3, MYL6, MYL9, MYLK, MYO1B, MYO1C, MYOM3, MYOT, MYOZ3, MYZAP, MZB1, N4BP2, NAA15, NAAA, NACA, NADK, NAIP, NAP1L1, NARS1, NASP, NBEAL1, NBR1, NCAPG, NCOA2, NCOA3, NCOR1, NDFIP1, NDNF, NDRG1, NDRG2, NEB, NEBL, NECAP2, NEDD9, NFATC2, NFATC3, NFE2L1, NFE2L2, NFIB, NFKBIA, NHERF2, NIBAN2, NID1, NIPBL, NLRC5, NME2, NNT, NONO, NOP53, NOTCH1, NOTCH2, NPC2, NPM1, NR1H3, NR2C2, NR3C1, NRAP, NRBP1, NREP, NRP1, NSD1, NUCB1, NUCKS1, NUCLEOLIN, NUDT21, NUFIP2, NUP210, NUP214, NUP98, NUPR1, OAZ1, OCIAD2, ODC1, OGFRL1, OGN, OGT, OLFML2A, ORM1, OS9, OSBPL8, OSMR, OTUD4, OTUD5, OTULINL, OXCT1, P2RX5, P4HA1, PA2G4, PABPC1, PABPN1, PACS1, PACSIN2, PAG1, PAICS, PAIP2, PAK2, PAN3, PAPOLA, PARP1, PARP14, PARP9, PAX5, PBX2, PCBP1, PCBP2, PCDH17, PCDH18, PCGF5, PCLAF, PCM1, PCMTD1, PCNA, PCOLCE, PDCD4, PDE4D, PDE4DIP, PDE5A, PDGFB, PDGFRA, PDGFRB, PDIA3, PDIA4, PDIA6, PDK4, PDLIM1, PDLIM3, PDLIM5, PDS5A, PDZD2, PEAK1, PEBP1, PECAM1, PER1, PERP, PES1, PFDN5, PFKFB3, PFN1, PGAM1, PGK1, PGM2, PGRMC1, PHACTR2, PHC3, PHF3, PHF6, PHGDH, PHIP, PHLDA3, PICALM, PIEZO1, PIGR, PIK3CA, PIK3R1, PITPNB, PKM, PKN1, PLA2G2A, PLAC8, PLAT, PLCG1, PLCG2, PLD1, PLEC, PLEK, PLEKHA2, PLEKHB1, PLEKHB2, PLEKHF2, PLK2, PLOD1, PLOD2, PLPP1, PLPP3, PLS3, PLTP, PLVAP, PLXDC2, PLXNB2, PLXNC1, PLXND1, PML, PMP22, PNN, PNP, PNRC2, PODXL, POLR2A, POLR2B, POLR2E, PON3, POSTN, POU2AF1, PPA1, PPDPF, PPIA, PPIB, PPL, PPP1CA, PPP1CB, PPP1CC, PPP1R12A, PPP1R14A, PPP1R16B, PPP1R9B, PPP2R5C, PPP4C, PPT1, PRDX1, PRDX2, PRDX5, PRDX6, PRELID1, PREX1, PRG4, PRKACB, PRKAR1A, PRKAR2A, PRKCB, PRKCD, PRKCQ, PRKD2, PRKD3, PRKX, PRMT1, PROM1, PROS1, PRP4K, PRPF40A, PRPF8, PRPS2, PRRC2A, PRRC2B, PRRC2C, PRSS23, PSAT1, PSD4, PSMA2, PSMA6, PSMA7, PSMB10, PSMB4, PSMB8, PSMB9, PSME1, PSME2, PSTPIP2, PTAFR, PTBP1, PTBP3, PTEN, PTGES3, PTGFRN, PTGR1, PTGS1, PTK2B, PTMA, PTMS, PTP4A2, PTPN11, PTPN21, PTPN6, PTPN7, PTPRB, PTPRC, PTPRF, PTPRG, PTPRJ, PTPRK, PTPRM, PTTG1IP, PUM2, PVR, PXN, PYGL, PYGM, QKI, QSOX1, RAB13, RAB14, RAB1B, RAB5B, RAB5C, RAB7A, RAB8B, RABAC1, RAC1, RAC2, RAD21, RALB, RALGPS2, RALY, RAMP2, RAMP3, RAN, RANBP2, RAP1A, RAP1B, RAPGEF6, RARRES2, RASA3, RASGRP2, RASGRP3, RASIP1, RBBP4, RBBP6, RBCK1, RBL2, RBM10, RBM25, RBM39, RBMS2, RBMX, RBP4, RC3H1, RC3H2, RCC2, RCN1, RCN3, RCSD1, RDX, REEP3, REEP5, RERE, RESF1, RETREG2, RETREG3, RFC1, RFLNB, RFTN1, RGCC, RGS13, RGS2, RGS5, RHOA, RHOB, RHOH, RIGI, RIOK3, RLIM, RNASE6, RNF10, RNF114, RNF144B, RNPS1, ROCK1, ROCK2, RPA1, RPL10, RPL10A, RPL11, RPL12, RPL13, RPL13A, RPL14, RPL15, RPL18, RPL18A, RPL19, RPL21, RPL22, RPL23, RPL23A, RPL24, RPL26, RPL27, RPL27A, RPL28, RPL29, RPL3, RPL30, RPL31, RPL32, RPL34, RPL35, RPL35A, RPL36, RPL36A, RPL36AL, RPL37, RPL37A, RPL38, RPL39, RPL4, RPL5, RPL6, RPL7, RPL7A, RPL8, RPL9, RPLP0, RPLP1, RPLP2, RPN1, RPN2, RPS10, RPS11, RPS12, RPS13, RPS14, RPS15, RPS16, RPS17, RPS18, RPS19, RPS2, RPS20, RPS21, RPS23, RPS24, RPS25, RPS26, RPS27, RPS27A, RPS28, RPS29, RPS3, RPS3A, RPS4X, RPS5, RPS6, RPS7, RPS8, RPS9, RPSA, RRBP1, RRM1, RRM2, RRP8, RTN3, RTN4, RXRA, RYR1, S100A10, S100A11, S100A12, S100A14, S100A2, S100A4, S100A8, S100A9, S100G, S1PR1, SACM1L, SAFB, SAMHD1, SAR1A, SARAF, SART3, SASH1, SASH3, SAT1, SBDS, SBNO1, SBNO2, SCAF11, SCARA5, SCARB2, SCARF1, SCD, SCGB1A1, SCGB2A2, SCP2, SCPEP1, SDC1, SDC3, SDC4, SDCBP, SDHB, SDS, SEC14L1, SEC14L3, SEC31A, SEC61A1, SEC61G, SEC62, SECISBP2L, SEL1L, SELENBP1, SELENOF, SELENOP, SELL, SELPLG, SEMA3G, SEMA4A, SEMA4D, SENP6, SERF2, SERINC1, SERINC5, SERP1, SERPINB1, SERPINE1, SERPING1, SERPINH1, SESN3, SET, SETX, SF3B1, SF3B2, SF3B3, SFN, SFPQ, SFRP1, SFRP2, SFTPA1, SFTPB, SFTPC, SFTPD, SGK1, SGPL1, SH3BGRL3, SH3D19, SH3KBP1, SHISA5, SHMT2, SIDT1, SIK1, SIPA1, SIPA1L1, SIT1, SKAP2, SKI, SLC25A3, SLC25A36, SLC25A6, SLC29A1, SLC2A3, SLC31A1, SLC34A2, SLC38A1, SLC38A2, SLC39A8, SLC40A1, SLC44A1, SLC44A2, SLC7A1, SLC7A7, SLCO2A1, SLF2, SMAP2, SMARCA2, SMARCA4, SMARCA5, SMARCC1, SMARCC2, SMARCE1, SMC2, SMC3, SMC5, SMCHD1, SMG1, SMG5, SMG7, SMIM14, SND1, SNRNP200, SNX10, SNX3, SOCS3, SOD1, SOD2, SON, SORL1, SP1, SPARC, SPARCL1, SPEN, SPIB, SPINT2, SPN, SPOCK2, SPP1, SPTBN1, SQOR, SREBF2, SRGN, SRPRA, SRRM2, SRRT, SRSF1, SRSF11, SRSF2, SRSF3, SRSF4, SRSF6, SSH2, SSR1, SSR2, SSR3, SSR4, SSRP1, ST13, STAB2, STAG2, STAT1, STAT3, STAT5A, STAT5B, STAT6, STIP1, STK10, STK17B, STK26, STK38, STK4, STMN1, STOM, STRBP, STT3A, STX7, SUB1, SUGP2, SULT1A1, SUN2, SUPT16H, SUPT5H, SUSD2, SWAP70, SYK, SYNCRIP, SYNE2, SYNE3, SYNGR2, SYNM, SYNPO, SYPL1, TAB2, TACC1, TACC3, TACSTD2, TAF15, TAGLN, TAGLN2, TALDO1, TAOK1, TAP1, TAPBP, TARDBP, TARS1, TASOR, TAX1BP1, TBL1X, TBL1XR1, TBX3, TCAF1, TCEA1, TCF21, TCF3, TCF7, TCIM, TCIRG1, TCN2, TCP1, TEK, TENT5C, TET2, TF, TFF3, TFRC, TGFBI, TGFBR2, TGFBR3, TGM2, TGOLN2, THBD, THBS1, THEMIS2, THY1, TIFA, TIMD4, TIMP1, TIMP2, TIMP3, TINAGL1, TJP1, TKT, TLE5, TLN1, TM4SF1, TM9SF2, TM9SF3, TMBIM4, TMBIM6, TMC8, TMED10, TMED2, TMED9, TMEM100, TMEM123, TMEM131, TMEM131L, TMEM245, TMEM259, TMEM43, TMEM50A, TMEM59, TMPO, TMPRSS11D, TMSB10, TMSB4X, TMT1A, TMX3, TNC, TNFRSF1A, TNIK, TNNC1, TNNC2, TNNT3, TNPO1, TNS1, TNS2, TNS3, TOP1, TOP2A, TOP2B, TOPBP1, TP53BP2, TP53INP1, TPD52, TPI1, TPM1, TPM2, TPM3, TPM4, TPP1, TPPP3, TPR, TPT1, TRA2A, TRA2B, TRAF3IP3, TRAM1, TRAPPC8, TRIM28, TRIM29, TRIM56, TRPM2, TRPM7, TSC1, TSC22D1, TSC22D3, TSPAN1, TSPAN13, TST, TTC14, TTN, TUBA1A, TUBA1B, TUBA4A, TUBB, TUBB4B, TUBB6, TXN, TXNDC5, TXNIP, TXNRD1, TYROBP, U2AF2, UACA, UBA1, UBA52, UBA7, UBB, UBD, UBE2D2, UBE2J1, UBE2S, UBN2, UBP1, UBTF, UCP2, UHRF1, UNC93B1, UPF1, USP47, USP9X, UTP14A, UTRN, UVSSA, VAPA, VASP, VAT1, VAV1, VCAM1, VCAN, VCL, VCP, VCPIP1, VDAC1, VDAC2, VEGFA, VIM, VIRMA, VMP1, VNN1, VNN2, WAC, WAPL, WASF2, WDFY4, WDR1, WFDC2, WIPF1, WNK1, XBP1, XDH, XIRP2, XPC, XPO1, YBX1, YBX3, YWHAB, YWHAE, YWHAQ, YWHAZ, ZAP70, ZBP1, ZBTB16, ZC3H11A, ZC3H13, ZC3H14, ZC3HAV1, ZFC3H1, ZFP36, ZFP36L1, ZFP36L2, ZG16B, ZKSCAN1, ZKSCAN8, ZMAT2, ZNF207, ZNF318, ZNF638, ZNFX1, ZSWIM8, ZYX

Column: 41598_2021_2343_MOESM4_ESM.xlsx-BRD-PLDA2
Caption: five etiological test groups, 357 of which were uniquely identified after overlapping (Supplemental file **4**)  Supplementary Information 4
Genes (29): AKAP11, ANXA1, C3, CHI3L1, DOCK8, EEF1A1, FCMR, GSPT1, HMGB2, HNRNPU, IGLL1, ILF2, MAN2A1, OTUD4, PSME1, RPL21, RPL23A, RPS3A, RPS6, RPS7, SDC1, SLC38A1, SMCHD1, STK26, TAP1, UBA7, VCP, VDAC2, ZSWIM8

Column: 41598_2021_2343_MOESM4_ESM.xlsx-BRD-PAM
Caption: five etiological test groups, 357 of which were uniquely identified after overlapping (Supplemental file **4**)  Supplementary Information 4
Genes (54): AKAP11, ANXA2, C3, CHD3, CHI3L1, DOCK8, EIF4A1, FCMR, HMGB2, HNRNPU, HSP90B1, IFI27, IFI6, IFITM3, IGLL1, ILF2, ISG15, JCHAIN, JMJD1C, LCP1, LTBR, LY75, MAN2A1, MARF1, MT-ATP8, MT-CYB, MT-ND1, MT-ND4L, MT-ND5, NUPR1, OTUD4, PDIA4, PPT1, PRKCB, RPL21, RPS27A, RPS3A, RPS4X, RPS6, RPS7, S100A11, S100A8, SDC1, SLC38A1, SMCHD1, SOD2, TAP1, TLN1, TMEM131L, UBA7, VCP, VDAC2, ZC3H14, ZSWIM8

Column: 41598_2021_2343_MOESM4_ESM.xlsx-Virus-PLDA
Caption: five etiological test groups, 357 of which were uniquely identified after overlapping (Supplemental file **4**)  Supplementary Information 4
Genes (787): A2M, A2ML1, ABCF1, ABR, ABTB1, ACAP1, ACP2, ACSL5, ACTA2, ACTB, ACTR2, ACTR3, ADA, ADAMTS1, ADAR, ADD3, ADGRE5, ADGRG6, AFF1, AGER, AGR2, AIF1, AKAP11, AKNA, ALDH2, ALDOA, ANKRD11, ANKRD13A, ANKRD44, ANKS1A, ANP32A, ANP32B, ANP32E, ANXA1, ANXA11, ANXA2, ANXA3, ANXA8L1, AOC3, AOX1, AP2M1, APOD, APOE, AQP1, ARFGEF1, ARHGAP30, ARHGAP4, ARHGAP45, ARHGDIB, ARHGEF6, ARID1A, ARID1B, ARID4B, ARPC1B, ARPC4, ASH1L, ASRGL1, ATF4, ATP11B, ATP1A1, ATP2A3, ATP2B1, ATP5IF1, ATRX, B2M, B3GALT5, BAG3, BASP1, BAZ1B, BAZ2A, BBX, BCAP31, BCL11B, BCL6, BHLHA15, BLTP3A, BPIFA1, BPIFB1, BPIFB2, BSG, C1QB, C1QC, C1R, C1S, C3, C4BPA, C7, CA3, CALCRL, CALR, CARD11, CASC3, CASP4, CASP7, CBL, CCAR2, CCDC69, CCL19, CCL2, CCL21, CCNI, CCNL2, CCR7, CD14, CD22, CD274, CD3E, CD4, CD52, CD53, CD5L, CD63, CD79B, CD81, CD9, CDC42SE1, CDH1, CEACAM1, CENPF, CES1, CFB, CFD, CFL1, CGGBP1, CHD1, CHD3, CHD4, CHI3L1, CIRBP, CKAP4, CKAP5, CLDN1, CLDN18, CLEC4F, CLIC1, CMTM6, CMTR1, CNFN, CNOT1, CNOT6L, CNTRL, COL12A1, COL1A1, COL3A1, COL4A1, COL6A3, CORO1A, CPSF6, CR2, CRIM1, CRYAB, CSN3, CSTB, CTCF, CTSB, CTSC, CTSH, CTSS, CTSZ, CXCL10, CXCL12, CXCL14, CXCL17, CXCL8, CXCR4, CYFIP2, CYP1A1, CYP2B6, CYP4B1, CYRIB, CYSTM1, DBI, DBNL, DDOST, DDX39B, DDX3X, DDX6, DEK, DES, DGKA, DGKZ, DHX58, DHX9, DIS3L, DLC1, DNAJB11, DNMT1, DOCK10, DOCK8, DPYSL2, DRAM1, DSG3, DSP, DST, DTX3L, DUSP1, DYRK1A, DYRK2, ECPAS, EDEM3, EEF1A1, EEF1G, EEF2, EGR1, EHD3, EHF, EIF2AK2, EIF3E, EIF4A1, EIF4B, EIF4H, EIF5A, ELF1, ELL2, EMP1, ENO1, EP300, EPAS1, EPHX1, EPM2AIP1, EPS15, EPSTI1, ERAP2, ERBIN, ERP29, ETS1, ETS2, F3, FAM111B, FAM162B, FAM168A, FCER1G, FCGBP, FCGR3A, FCMR, FGB, FKBP4, FLNA, FLNB, FN1, FNBP1, FNDC3B, FRYL, FSCN1, FTH1, FTL, FYB1, FYCO1, FZD4, GAPDH, GAPVD1, GBP4, GIMAP4, GIMAP8, GJA1, GLG1, GLUL, GNA13, GNE, GPR174, GPX1, GRAMD1A, GRAP, GREM1, GRINA, GRN, GSTP1, H3-3A, H3-3B, HCFC1, HECA, HELZ, HERC2, HERC6, HIVEP2, HLTF, HMGB1, HMGB2, HMGCR, HMGN1, HMGN2, HNRNPA1, HNRNPA2B1, HNRNPC, HNRNPH1, HNRNPM, HNRNPU, HOOK3, HOPX, HP, HSD17B13, HSP90AA1, HSP90B1, HSPA1A, HSPA5, HSPA6, HSPB1, HSPE1, HVCN1, HYOU1, ICAM1, IFI16, IFI27, IFI30, IFI35, IFI44, IFI44L, IFI6, IFIH1, IFIT2, IFIT5, IFITM1, IFITM2, IFITM3, IFNGR1, IGFBP3, IGFBP4, IGLL1, IKZF1, IKZF2, IL13RA1, IL16, IL1RN, IL6ST, ILF2, INPP5B, IQGAP1, IRAG2, IRF1, IRF3, IRF4, IRF7, ISG15, ITGB1, ITPKB, ITPR3, ITSN2, JAK1, JCHAIN, JMJD1C, JUNB, KAT6A, KCTD20, KIAA0040, KIF11, KLF5, KLF6, KLHL24, KLHL6, KMT2D, KRT13, KRT14, KRT15, KRT17, KRT4, KRT5, KRT6A, KRT7, KRT78, KRT8, LAMP1, LAP3, LAPTM5, LASP1, LBH, LCP1, LCP2, LDHA, LEF1, LGALS1, LGALS3, LGALS3BP, LGALS9, LIFR, LIMCH1, LIPA, LIPF, LMAN1L, LMNA, LNPEP, LPO, LPP, LRP10, LRRC8D, LTF, LY75, MAL, MAL2, MALL, MALT1, MAN2A1, MANF, MAP3K3, MAPRE2, MARF1, MATR3, MCL1, MCM6, MDN1, METAP2, MFAP4, MFGE8, MICAL1, MMP19, MOB1A, MPEG1, MSN, MT-ATP6, MT-ATP8, MT-CO1, MT-CO2, MT-CO3, MT-CYB, MT-ND1, MT-ND2, MT-ND3, MT-ND4L, MT-ND5, MTDH, MUC19, MUC21, MVP, MX1, MX2, MYH9, MYL12A, MZB1, NADK, NBR1, NCAPD2, NCOA2, NCOA3, NEBL, NECAP2, NEDD9, NFATC2, NIBAN2, NIPBL, NLRC5, NONO, NOP56, NOTCH1, NOTCH2, NR2C2, NR3C1, NREP, NUCKS1, NUFIP2, NUP210, NUP214, NUPR1, ODC1, OGFRL1, OGN, ORM1, OTUD4, OTULIN, P2RX5, PA2G4, PABPC1, PAG1, PAICS, PAIP2, PARP1, PARP10, PARP12, PARP14, PARP9, PAX5, PBX2, PCBP2, PCF11, PCM1, PDIA3, PDIA4, PDIA6, PDK4, PDLIM1, PDS5A, PER1, PERP, PGK1, PHF3, PHIP, PHLDA3, PICALM, PIGR, PIK3CA, PIK3R1, PKN1, PKP1, PLA2G2A, PLAC8, PLCG2, PLEC, PLEKHA2, PLEKHF2, PLXND1, PML, PNN, POLR2B, POU2AF1, PPA1, PPIB, PPL, PPP1CB, PPP1CC, PPP1R12A, PPP1R16B, PPT1, PRDX1, PRKAR1A, PRKCB, PRKD3, PRKX, PRP4K, PRPF8, PRRC2A, PRRC2B, PRSS27, PSD4, PSMA2, PSMA6, PSMB10, PSMB8, PSMB9, PSME1, PSME2, PTBP3, PTP4A2, PTPRB, PTPRC, PTPRF, PTPRG, PUM2, PVR, QSOX1, RABEP1, RAD21, RAPGEF6, RASA3, RASGRP3, RBBP4, RBCK1, RBM39, RBMX, RBP4, RC3H2, RCSD1, RERE, RESF1, RFC1, RFTN1, RGS13, RGS5, RHOH, RIGI, RIOK3, RNASE6, RNF10, RNF145, ROCK1, ROCK2, RPL10, RPL10A, RPL13, RPL13A, RPL14, RPL15, RPL18, RPL19, RPL21, RPL23, RPL23A, RPL26, RPL27A, RPL30, RPL31, RPL34, RPL35, RPL35A, RPL37, RPL37A, RPL39, RPL4, RPL5, RPL6, RPL7, RPL8, RPLP0, RPN2, RPS11, RPS12, RPS13, RPS17, RPS18, RPS19, RPS20, RPS23, RPS24, RPS26, RPS27A, RPS3A, RPS4X, RPS6, RPS7, RPS8, RRBP1, RRM1, RSAD2, S100A10, S100A11, S100A12, S100A14, S100A2, S100A4, S100A8, S100A9, S100G, S1PR1, SAMD9, SAR1A, SASH3, SAT1, SCAF11, SCARA5, SCPEP1, SDC1, SDC3, SDC4, SDS, SEC14L1, SEC14L3, SEC61A1, SEC61G, SECISBP2L, SELENOP, SEMA4D, SEMA5A, SENP6, SERF2, SERPINB1, SERPINE1, SERPINH1, SESN3, SF3B1, SF3B3, SFN, SFPQ, SFTPA1, SFTPB, SFTPC, SFTPD, SH3BGRL3, SH3KBP1, SHISA5, SIGLEC5, SLC25A3, SLC25A6, SLC2A3, SLC38A1, SLC39A8, SLC44A1, SLC44A2, SLC7A1, SLC7A6, SLK, SMARCA5, SMARCC1, SMC3, SMC5, SMCHD1, SMG1, SMIM14, SNRNP200, SNX2, SOCS3, SOD2, SORL1, SPARC, SPEN, SPINT2, SPN, SPTBN1, SSR2, SSR4, STAB2, STAG2, STAT3, STK17B, STK26, STK4, STMN1, STRBP, STX7, SUB1, SUGP2, SUPT5H, SWAP70, SYNE2, TACC1, TACSTD2, TAOK1, TAP1, TARS1, TASOR, TBL1XR1, TCAF1, TCEA1, TCF3, TCF7, TCN1, TENT5C, TF, TFF3, TGFBR2, TGFBR3, THBS1, TIFA, TIMP1, TIMP3, TLN1, TM4SF1, TMBIM6, TMED9, TMEM100, TMEM123, TMEM131, TMEM131L, TMEM245, TMPRSS11D, TNC, TNFRSF1A, TNIK, TNS1, TOP2B, TOPBP1, TP53INP1, TPD52, TPM2, TPT1, TRA2A, TRA2B, TRAF3IP3, TRIM29, TSC1, TSC22D3, TSPAN1, TSPAN13, TUBA1B, TXN, TXNDC5, TXNIP, UBA7, UBE2J1, UBE2S, UBE4A, UPF1, USP9X, UVSSA, VCP, VCPIP1, VDAC2, VIRMA, VMP1, VNN2, WAPL, WARS1, WDFY4, WFDC2, WIPF1, WNK1, XBP1, YLPM1, YWHAB, YWHAZ, ZAP70, ZBP1, ZC3H14, ZFP36, ZG16B, ZKSCAN1, ZKSCAN8, ZMAT2, ZNF638, ZNFX1, ZSWIM8
